Paper: PMC11203726
Source: Rummagene, which extracts columns of genes from supplementary tables. Genes are given as human symbols even where the study used another organism, and not in the table's order.

Column: ijms-25-06669.nxml-Table_1-Gene_Name_1
Genes (20): AXIN2, BAX, BBC3, CCL5, CPT2, EPO, FABP1, GSR, HES1, IFNG, IRF1, LFNG, MMP7, OLR1, PTCH1, SLC27A4, TNF, WNT1, WNT3A, WNT6
